Paper: PMC8611404
Gene lists read by software from the paper's tables and supplementary files (Rummagene). Names were converted to human gene symbols, whatever the organism studied; row order is not kept.

Column: or-47-01-08228.nxml--Unnamed_0
Caption: several other breast cancer related genes and genes related to hypoxia and cell metabolism (**Table II**)  Association between SLC7A5 mRNA expression and genes related to breast cancer, hypoxia and cell metabolism in the Örebro cohort and the Molecular Taxonomy of Breast Cancer International Consortium (METABRIC) datasetGene nameESR1ERBB2MKI67MYCMTORCCND1HIF1AVEGFAEPAS1LDHASLC2A1CA9NDUFA4L2
Genes (13): MTOR, CCND1, SLC2A1, MKI67, CA9, ERBB2, LDHA, ESR1, MYC, VEGFA, COXFA4L2, EPAS1, HIF1A
